Paper: PMC6859850
Gene lists read by software from the paper's tables and supplementary files (Rummagene). Names were converted to human gene symbols, whatever the organism studied; row order is not kept.

Column: supp_073239.119_Supplemental_Table_S2.csv--Table_S2_ORFeome_mRNA_stabilities_from_Pool_1_and_4
Caption: Supplemental Material
Genes (779): A1BG, ABAT, ABLIM2, ACKR5, ACMSD, ACVRL1, ADAM33, ADAMTS15, ADAMTSL1, ADIPOQ, AHSP, AIFM3, AIPL1, AKR7A3, ALDH3B1, ALDH3B2, ALG1, ALLC, ALOX15B, AMBN, AMIGO1, AMMECR1, AMPD3, ANGPT2, ANK1, ANKDD1A, ANKMY2, ANO4, ANTXR1, ANXA4, APLNR, APOA1, AREG, ARHGAP25, ARHGAP28, ARSF, ARSG, ARSI, ART3, ASB10, ASGR2, ASIC4, ASTL, ATP1A4, ATP4B, ATP6V1C2, B3GAT2, BATF, BBOX1, BCHE, BCL2L14, BCL2L15, BDKRB1, BEST1, BHMT, BHMT2, BIN2, BMAL1, BMP3, BMP4, BMP5, BMPR1B, BOC, BPI, BPIFA1, BPIFB1, BPIFB3, BSCL2, BTC, BTN3A1, BTN3A3, BTNL3, C10orf62, C12orf75, C16orf89, C17orf67, C1QB, C1QTNF1, C1QTNF2, C1QTNF3, C1QTNF6, C3AR1, C3orf18, C4orf33, C5AR1, C6orf118, C6orf141, CA3, CA4, CABP7, CACNG3, CADM3, CALHM5, CALML3, CALML5, CAMK2B, CAMKV, CAPN5, CAPN6, CARD9, CARTPT, CASQ1, CATSPERD, CAV1, CBX7, CCBE1, CCDC102B, CCDC116, CCDC121, CCDC24, CCDC42, CCDC89, CCL21, CCN6, CCNJL, CD2, CD22, CD27, CD300A, CD300LG, CD40, CD7, CD79A, CD86, CD93, CDH16, CELA2A, CELA2B, CELA3B, CELF6, CER1, CERS3, CERS4, CFH, CGREF1, CHAD, CHCT1, CHI3L1, CHIT1, CHRM3, CHRNA1, CHRNA6, CHRNA9, CHRNB1, CIDEA, CIMAP1A, CIMAP1C, CLCN4, CLCN6, CLCNKB, CLDN10, CLDN2, CLDN4, CLEC12A, CLEC3A, CLEC4M, CLU, CLVS1, CMTM8, CNGA3, CNIH2, CNN1, CNPY3, COL9A1, COQ9, CPA5, CPLANE2, CPN1, CPNE5, CPZ, CRABP1, CRADD, CRIP2, CRYBB3, CRYGA, CRYGB, CRYGD, CSF1, CSGALNACT1, CSH1, CST6, CST9L, CTRB1, CTRC, CTSE, CX3CR1, CXCL16, CXCL9, CYB561, CYB5D2, CYP1B1, CYP24A1, CYP26B1, CYP2A6, CYP2S1, CYP4B1, CYP4F12, CYYR1, DACH1, DACT2, DAO, DBH, DCAF4L2, DCPS, DDI1, DEFB118, DEFB127, DENND2D, DHDH, DKK3, DKK4, DLX2, DLX3, DNAI2, DNAJA4, DNAJC30, DOCK8, DPEP2, DPYS, DRD5, DUSP26, DUSP4, EEIG1, EFNA1, EHF, ELMO1, ELOVL2, ELOVL7, EMP1, ENTPD2, EPB42, EPHB2, EPM2AIP1, ERP27, ESM1, ESR1, ESRRG, ETHE1, ETS1, ETV7, EXOC3L4, F10, FA2H, FABP1, FAM124A, FAM151A, FAM167A, FAM90A1, FBP2, FBXL15, FBXO39, FBXO4, FBXW12, FGF19, FGF9, FHIT, FLVCR2, FMO1, FMO5, FNDC5, FOS, FOXB1, FPR1, FPR3, FRZB, FSCN3, FXYD1, GABBR2, GABRA5, GABRE, GABRR1, GALNT9, GARIN1B, GARIN4, GAS7, GATA3, GCM1, GDF15, GFOD1, GFRA2, GGT5, GGTLC1, GHRH, GJB3, GJB6, GLIPR1L2, GLRA2, GNB1L, GNB3, GOLT1A, GPM6A, GPR119, GPR152, GPR156, GPR162, GPR17, GPR55, GPR84, GPX3, GREM2, GRM4, GRP, GSDME, GSG1, GSPT2, H1-7, H2AC17, H2BC15, H3C10, H3C8, HAGHL, HAND2, HAVCR2, HBEGF, HBQ1, HBZ, HCLS1, HHIPL2, HLA-C, HLA-DPB1, HLA-DRB1, HLA-DRB5, HMGCLL1, HMX2, HOGA1, HSD17B2, HSD17B3, HTR1D, HTR3E, ICA1, ICAM1, ICAM2, ICAM4, IDO1, IFIT3, IFNE, IGF2, IGFBP4, IGFL3, IL17RC, IL21R, IL36G, IL6R, IL7R, IQCF2, IRAK1BP1, IRF9, IRS1, ISG15, ITGB2, ITIH3, ITM2A, KCNA3, KCNA5, KCNAB1, KCNE3, KCNE4, KCNG4, KCNH6, KCNJ3, KCNK17, KCNK4, KCNRG, KCTD14, KCTD4, KCTD8, KIF12, KIRREL2, KLHDC8A, KLHL26, KLK10, KLK2, KLK3, KLK7, KLK8, KNG1, KRCC1, KRT19, KRT2, KRT73, KRT81, KRTAP13-4, KRTAP19-1, LAMP5, LAPTM5, LBP, LCK, LCN6, LEFTY1, LGI3, LHFPL1, LHFPL4, LHFPL5, LINGO1, LIPG, LNP1, LOXL4, LPL, LRATD2, LRFN3, LRFN4, LRRC32, LRRC4, LRRTM1, LRRTM2, LRTM1, LSP1, LTF, LY86, LYG2, LYPD5, MAGEA8, MAK, MARVELD3, MATN4, MBLAC2, MEI1, MEST, METTL1, MGAT3, MIA, MIIP, MLN, MLPH, MMACHC, MMP13, MMP19, MMP9, MOB3B, MORN3, MPEG1, MRAP2, MRAS, MS4A15, MTHFS, MUCL1, MUSK, MYCT1, MYL10, MYLK3, MYO1F, MYOC, MZB1, NAGS, NANOS3, NAPSA, NAT8, NCF1, NDN, NDUFAF1, NEGR1, NELL1, NEUROG3, NGB, NHLRC1, NID2, NKAIN4, NME3, NMI, NMNAT1, NMRK1, NOTUM, NOX4, NOXRED1, NPHS2, NPPB, NR2E1, NRG1, NRP1, NRP2, NSG2, NT5C1A, NTRK2, NTRK3, NUAK2, NUDT10, NUDT6, NXPH3, NXT2, OASL, ODAD1, OLFM2, OPN3, OR2L13, OTOP1, P2RX1, P2RY6, P4HA3, PABPC3, PACRG, PAGE1, PAGE2B, PAH, PALM, PARS2, PATE1, PCDH20, PCDHA12, PCDHA4, PCDHB10, PCDHB14, PCDHB15, PCDHB16, PCDHB4, PCDHB7, PCDHGA5, PCDHGC4, PCGF6, PCOLCE2, PDGFRA, PDYN, PENK, PEX10, PF4V1, PGAM2, PGLYRP4, PHACTR3, PHLDA1, PHOSPHO1, PI15, PI16, PIK3AP1, PIK3R5, PIPOX, PKIG, PLA2G2D, PLAAT4, PLAT, PLAU, PLB1, PLEKHF1, PLEKHG7, PNLIPRP1, PNLIPRP2, PNMT, PNOC, PNPLA1, PODN, PODNL1, POGLUT1, POLR2M, PPP1R14C, PPP1R16B, PPP1R1A, PPP2R2B, PRELP, PRKACG, PRKCB, PRMT8, PROC, PRODH, PRRG4, PRSS35, PRSS50, PSCA, PSG9, PTGDS, PTH1R, PTHLH, PTPRCAP, PYCARD, PYROXD2, RAB15, RAB17, RABL2B, RAI2, RAP2B, RASD1, RASL12, RASSF4, RCVRN, REG1B, REG3A, REG3G, REPIN1, RETREG1, RFESD, RFK, RFPL2, RFPL3, RFPL4B, RFTN1, RGMA, RGS4, RHCG, RIMBP2, RIMS3, RLBP1, RLN2, RNF148, RNLS, ROGDI, ROPN1L, RSPH9, RSPO1, RTBDN, RTN1, RTP4, RUNDC3A, S100A3, SCARA3, SCN1B, SCN2B, SCN3B, SCNN1B, SCTR, SCUBE2, SEC14L3, SEC16B, SELPLG, SEMA4A, SERPINI2, SFN, SFRP4, SFTPA2, SFTPB, SFTPD, SGCA, SHC4, SHD, SHISA2, SHISAL1, SIGLEC5, SIGLEC9, SLA, SLAMF8, SLC13A4, SLC18A1, SLC18A3, SLC1A1, SLC1A7, SLC22A13, SLC22A14, SLC22A2, SLC22A6, SLC22A7, SLC28A1, SLC29A3, SLC2A6, SLC2A9, SLC38A5, SLC38A7, SLC46A2, SLC52A3, SLC5A10, SLC5A11, SLC66A1, SLC6A1, SLC6A13, SLC7A10, SLC7A9, SLCO6A1, SMAGP, SNPH, SNX24, SNX32, SOCS3, SOST, SOX14, SPACA3, SPATA3, SPDEF, SPIN2B, SPINT1, SPMAP2, SPON2, SRPX, SSTR1, SSX5, ST14, ST3GAL1, ST6GALNAC2, ST6GALNAC5, ST8SIA5, STAC2, STAP1, STAT5A, STC1, STMN4, STOML3, STX11, STX7, SULT1C4, SVOP, SYCE3, SYNDIG1, SYT2, SYT9, TACR3, TAL2, TAPBPL, TBX15, TBX20, TEKT5, TEX13A, TEX29, TGFA, TGFB1, TGFBI, TGM4, THRSP, TICAM1, TIGIT, TINAG, TIRAP, TKTL2, TM4SF4, TM6SF1, TMC5, TMC8, TMEM106B, TMEM107, TMEM144, TMEM150A, TMEM171, TMEM204, TMEM213, TMEM37, TMEM45B, TMEM53, TMEM65, TMEM86A, TMEM95, TNFAIP8, TNFRSF1B, TNFRSF9, TNNC1, TNNT2, TOX, TPH1, TPH2, TPPP2, TPPP3, TRIM42, TRIR, TRPM8, TSHR, TSPEAR, TTC23L, TTLL7, TUBA3E, TUBAL3, TUBB1, TULP2, UBA7, UBQLNL, UCN, UGT1A9, UGT3A1, UNC45B, UNC93A, UPK2, USH1G, USP6, VMA22, VMO1, VSNL1, WDR25, WFDC2, WNT3A, WNT4, WNT5A, WNT7A, WSCD2, ZBP1, ZBTB45, ZC2HC1C, ZDHHC19, ZDHHC21, ZDHHC23, ZNF213, ZNF554, ZNF580, ZNF688, ZNF69, ZNF747, ZNF75A, ZNF785, ZSCAN5A

Column: supp_073239.119_Supplemental_Table_S4.csv--Table_S4_Pool_5_and_6_ORFeome_half-lives
Caption: Supplemental Material
Genes (384): A4GNT, ABCB9, ABCG8, ABTB2, ACOT12, ACP5, ACSBG1, ACTBL2, ACTG2, ADAMTS5, ADCY2, ADRA2B, AGRP, AHCYL2, ALPG, ALPI, AMHR2, AMZ1, ANXA13, AP3B2, ARHGAP6, ARIH1, ARSL, ASB16, ATG9B, ATP13A4, B3GNT3, BCAS1, BMF, BMP10, BSND, BTNL8, C1QL4, C8A, C8G, CACNA2D3, CACNB3, CACNB4, CACNG1, CAPN13, CAPN8, CARNS1, CCDC27, CD300LF, CDS1, CER1, CFAP410, CHAT, CHRDL1, CHRM4, CHRND, CHSY3, CKM, CLDN14, CLDN9, CLEC12A, CLEC12B, CLSTN2, CMKLR1, CNDP1, CNGA4, COL21A1, COLQ, CPA3, CRYGC, CSRP1, CSTL1, CTLA4, CYP27C1, CYP2A7, CYP46A1, CYP8B1, DCAF12L2, DENND2A, DGKK, DHH, DMBT1, DNAJC22, DPEP3, DPYSL4, DRC2, DRD2, ECEL1, EDNRB, EEPD1, EGFR, ELMO1, ENPEP, ENPP6, ENPP7, EPHB3, EPHX4, EPN3, ESX1, EXOC3L2, EZHIP, FAM219A, FAM81A, FBLN2, FBLN7, FERMT1, FGF3, FGF5, FGF8, FGR, FKBP9, FLT1, FOXJ1, FOXN4, FRMD1, FSCN2, FUT2, FZD10, G6PC1, GALNT9, GCGR, GDPD5, GIPR, GNA14, GNAT1, GPA33, GPC1, GPR12, GPR148, GPR173, GPR52, GPR6, GPR68, GPRC5D, GRIN3A, GRTP1, GXYLT1, H3-4, HHAT, HHIPL1, HKDC1, HPSE2, HRH1, HRH2, HSPA12B, HTR1B, HTR5A, HTR6, HTR7, ICAM3, IFNA17, IKBKE, IL10RA, IL12B, IL12RB1, IL17F, IL17RE, IL23A, INSL5, INSYN2A, IPCEF1, ISM2, ITPRIP, KCNA1, KCNA10, KCNA2, KCNA7, KCNAB2, KCNC1, KCNC4, KCND3, KCNJ10, KCNJ11, KCNJ6, KCNK5, KCNN1, KCNQ1, KCNV2, KIF21B, KIF25, KLK14, KLK15, KLK4, KLRG2, KRT36, KRT71, KRT72, KRTAP13-2, LANCL3, LGI2, LGI3, LGI4, LGR6, LHFPL2, LINGO1, LIPC, LMX1B, LRFN2, LRRC31, LRTM2, LYPD6, MAB21L4, MADCAM1, MAN1C1, MAP1LC3C, MAPK4, MATN2, MC3R, MEGF10, MFAP4, MIOX, MMP8, MUC1, MXRA8, MYBPH, MYBPHL, MYH7B, NALCN, NEU2, NFKBID, NKPD1, NMUR2, NODAL, NPR1, NR2E3, NRSN1, NT5DC3, NTM, ODF4, OPRK1, OR5L1, ORAI2, OXER1, OXTR, P2RY1, P2RY4, PADI1, PCDHA10, PCDHA11, PCDHA8, PCDHAC1, PCDHAC2, PCDHGA6, PCDHGA7, PCDHGB3, PCDHGB5, PDZD7, PEG10, PHACTR1, PIP5KL1, PLA1A, PLXNA2, PNPLA1, PNPLA5, POPDC2, PRAMEF10, PRDM1, PRICKLE4, PRKAG3, PTGER4, PTGIR, PTGIS, PTPRM, PTX3, QRFPR, RAB20, RAB26, RASA3, RASGRP2, RCSD1, REEP1, RELB, REN, RGL3, RGS8, RHBG, RHOJ, RNF43, RUNX1, SAMD10, SARDH, SCARA5, SCIMP, SEC14L3, SEMA3E, SERHL2, SERPINA12, SERPINB13, SFRP1, SGPP2, SGSM1, SHBG, SKAP1, SLC10A6, SLC11A1, SLC14A2, SLC17A2, SLC17A8, SLC18A2, SLC22A1, SLC22A14, SLC22A23, SLC22A9, SLC25A2, SLC26A9, SLC28A2, SLC2A14, SLC32A1, SLC34A2, SLC35D3, SLC35F3, SLC36A2, SLC36A3, SLC5A5, SLC5A9, SLC6A20, SLC6A7, SMOX, SMYD1, SOWAHB, SPNS3, SPOCK1, SPON1, SRPK3, ST3GAL3, ST8SIA2, ST8SIA3, STAG3, STAP2, STING1, STS, SYT16, TACR1, TACR3, TAT, TBL1Y, TBX4, TDRD10, TFR2, TGFB2, TGM3, TGM5, TH, THBS2, THPO, TIGIT, TM6SF1, TMC8, TMEM200A, TMEM231, TMEM63C, TMPRSS3, TNC, TNFRSF19, TNFSF8, TNNI2, TPCN2, TPK1, TPPP, TRAF1, TRAF3IP3, TRHDE, TRPM8, TRPV3, TSPAN11, TTC7A, TUBAL3, TYRP1, ULBP1, UNC45B, UNC5CL, UST, VIPR1, VSIG1, VSTM4, VSX2, VXN, WDPCP, WNT9A, XK, XKR6, XKRX, ZBTB42, ZIC1, ZIM2, ZNF444, ZNF517, ZNRF4, ZPLD1

Column: supp_073239.119_Supplemental_Table_S3.csv--Table_S3_Pool_2_and_3_ORFeome_half-lives
Caption: Supplemental Material
Genes (355): ABCC11, ABLIM3, ACOT11, ACOT4, ACSL6, ACSM5, ACTL8, ACTRT2, ACY3, ADAMTS12, ADAP1, ADORA1, ADRB2, AGBL4, AGPAT3, AK8, AKR1B10, AKR1C3, AKR1E2, ALDH3B1, ALOX12B, ALPP, AMBP, ANGPTL7, ANKMY1, ANXA9, AP1M2, APCDD1, ARC, ARHGAP36, ARHGEF16, ARL6, ARMH1, ASPHD2, ATCAY, ATP1A2, ATP1B2, ATP2B2, B4GALT7, BAALC, BCAN, BEGAIN, BEND5, BGN, C11orf42, C16orf78, C1orf94, C2CD2, C8G, CA10, CA11, CA14, CA9, CACNG1, CALHM3, CAMK1G, CAMK4, CBLC, CCDC78, CCKBR, CCNI2, CCR1, CD14, CD1D, CD300C, CD300LB, CD48, CD5L, CD6, CD82, CD83, CDH13, CDH23, CDX1, CDYL2, CETN1, CHRM1, CHRNA3, CHRNG, CHST8, CIDEB, CLCN2, CLEC10A, CLIC3, CLIC5, CMTM5, CNDP1, CNTN2, COL20A1, CORO2B, CORO6, CPA1, CPLX3, CPNE9, CPXM2, CRHBP, CRIPTO, CRISPLD2, CTSG, CXCR3, CXCR6, CYB561, CYP19A1, CYP2W1, DCDC2B, DHRS12, DIRAS3, DKK1, DKK2, DKKL1, DOK2, DPEP1, DUOXA1, DYNC1I1, EGFLAM, EID3, ELAPOR1, ENTPD8, EPB41L4A, FAM107A, FAM194C, FBP1, FBXO6, FCER2, FCGR3A, FCGR3B, FCN1, FEZF2, FGF10, FGF17, FGL1, FIBCD1, FIBIN, FLRT1, FUT2, GABRR2, GALNT10, GALNT14, GALNT17, GBA3, GCK, GH2, GJA4, GJB2, GNA15, GNAT2, GNAZ, GNRHR, GPBAR1, GPNMB, GPR101, GPR15, GPR183, GPR37, GPR68, GPRC5D, GRAP2, GSTM5, H1-6, H2AC16, H3C7, HAO1, HAO2, HAPLN3, HEYL, HLA-A, HPCAL4, HPSE, HSD3B2, HTR3A, HYI, IDI2, IFNW1, IGFBP6, IGFN1, IGSF6, IL22RA1, INHBA, INHBC, IRAK3, ISLR, ITLN1, ITLN2, IZUMO4, KCNA6, KCNAB2, KCNG3, KCNJ15, KCNJ5, KCNN4, KRT38, KRT4, KRT80, KRT83, LACRT, LGALS12, LGALS9, LHFPL3, LIM2, LOXL4, LRRN2, LYPD3, MAG, MC3R, MLC1, MLPH, MMP3, MPPED1, MRGPRE, MX1, MYBPHL, NECAB2, NKAIN1, NKAPL, NMNAT3, NMUR2, NPSR1, NR1I2, NR1I3, NRG1, NRIP2, NT5E, NUDT18, OIT3, OLFML2A, OLFML2B, OLFML3, OLIG3, OPCML, OPRL1, OR10H1, OR10H2, OR2S2, P2RX2, P2RY2, PALM2AKAP2, PCBP3, PCDHA12, PDE6B, PDGFRB, PDILT, PGLYRP3, PHYHIP, PIGZ, PIK3CG, PIK3IP1, PLA2G1B, PLIN5, PLLP, PLP1, PODN, PPP3R2, PRL, PRSS38, PTGES, PTPN5, PTPRB, RAB25, RAB37, RAB39B, RAMP3, RAPGEF3, RARRES2, RASD2, RBP3, RBP4, RBP5, RCN3, RET, RGR, RGS11, RHOH, RNASE1, RNASE4, RPH3A, RPS4Y1, RTN4RL1, SAA2, SACK1F, SERPINA3, SERPINA4, SFN, SFRP2, SFTPC, SLC10A1, SLC10A2, SLC12A8, SLC16A14, SLC18A1, SLC22A12, SLC22A5, SLC25A18, SLC25A27, SLC27A6, SLC29A4, SLC2A4, SLC2A5, SLC2A9, SLC30A2, SLC30A8, SLC31A2, SLC35E2B, SLC35G5, SLC37A2, SLC43A3, SLC5A2, SLC6A11, SLC7A7, SLC8A3, SLC9A9, SLCO3A1, SPHK1, SSTR2, ST3GAL4, ST6GAL2, ST6GALNAC1, ST8SIA1, STK32A, SULT1C2, SULT2B1, SUSD4, SVOPL, SYNPR, SYT12, TAS2R60, TCN2, TGM2, TINAGL1, TLE6, TMBIM1, TMEM239, TMEM72, TMT1A, TNFAIP2, TNFSF12, TNNC2, TRIM17, TSPAN1, TSPAN17, TSPAN18, TTLL1, TTLL6, TYR, VAMP5, VAT1L, VSIG2, VSIG8, VSX1, VTN, WIF1, XCR1, ZDHHC15, ZG16, ZG16B, ZNF843
